Paper: PMC12890113
Source: Rummagene, which extracts columns of genes from supplementary tables. Genes are given as human symbols even where the study used another organism, and not in the table's order.

Column: pone.0338883.s003.docx-0-Marker
Genes (8): CCR2 CCR5 CD163 CD19 CD4 CD74 CD8A PLAUR
